Gene lists read by software from the paper's tables and supplementary files (Rummagene). Names were converted to human gene symbols, whatever the organism studied; row order is not kept.

Genes (184): ANOS1, ANXA1, APOC1, APOE, ASPM, ASPN, AURKA, BAMBI, BGN, BIRC5, BUB1B, C1QB, CALML4, CAMK2N1, CBFB, CCNB1, CCNB2, CCNE1, CD14, CD163, CD55, CD9, CDC20, CDC25B, CDH11, CDH17, CEACAM5, CEACAM6, CEMIP, CENPF, CENPU, CEP55, CHI3L1, CKS2, CLDN3, CLDN4, CLDN7, CLTA, COL10A1, COL11A1, COL18A1, COL1A1, COL1A2, COL3A1, COL4A1, COL4A2, COL5A1, COL5A2, COL6A3, CSE1L, CST1, CTSB, CXCL1, CXCL10, CXCL8, CXCL9, DTL, E2F3, ECT2, EPAS1, EPCAM, FAP, FBN1, FCER1G, FN1, FOXM1, FSTL1, GBP1, GCH1, GINS1, GJA1, GPNMB, GPRC5A, GREM1, H2AX, HMGB2, HMGB3, HOXC10, HOXC6, IFITM1, IGF2BP3, IGFBP3, IGFBP7, IL32, INHBA, ISG15, ITGBL1, JPT1, KIF4A, KRT7, LAMB1, LAPTM5, LEF1, LIPG, LOX, LPGAT1, LUM, LY6E, LY75, LY96, MAD1L1, MAD2L1, MAFB, MAGEA3, MAGEA6, MCAM, MCM3, MCM5, MDK, MELK, MEST, MFAP2, MMP11, MMP7, MMP9, MSLN, MXRA5, NEK2, NID2, NNMT, NOP56, NT5DC2, NUSAP1, OLFML2B, PCLAF, PCNA, PHLDA2, PLA2G2A, PLAU, PLSCR1, PLXNC1, PMEPA1, PON2, PRC1, PYCARD, RAB31, RARRES1, RFC3, RRM2, S100A10, S100A11, SERPINB5, SERPINE2, SERPING1, SERPINH1, SFN, SFRP4, SLC16A3, SLC39A8, SLC52A2, SLCO3A1, SMC4, SNRPB, SNRPD1, SOD2, SOX9, SPARC, SPP1, SQLE, STEAP1, SULF1, TFRC, TGFBI, THBS1, THBS2, THBS4, THY1, TIMP1, TM4SF1, TMEM158, TNFRSF25, TOP2A, TPX2, TRIM31, TRIP13, TTK, TYMS, TYROBP, UBD, VCAM1, VCAN, VIL1, ZWINT, ZYX
Column: mmc1.xlsx-Up-regulated-Gene_symbol
Caption: Supplementary Table S1

Genes (148): AADAC, ABCA8, ACAT1, ACSM3, ADA, ADAM28, ADGRG2, ADH1B, AKR1B10, AKR1C1, AKR1C2, AKR7A3, ALDH1A1, ALDH3A1, ALDH6A1, ANXA10, APLP1, ATP4A, ATP4B, AZGP1, B3GAT1, C5, CA2, CA9, CAPN9, CCKAR, CCKBR, CFD, CHGA, CHIA, CIRBP, CITED2, CKB, CKM, CKMT2, CLDN18, CLEC3B, CLU, COL2A1, CPA2, CTSE, CYB5R1, CYP2C18, DGKD, DPT, DUOX1, DUOX2, ECI2, ELAPOR1, ENTREP1, EPB41L4B, ERO1B, ESRRG, ETNPPL, FA2H, FAM107A, FAM13A, FBP2, FGG, FMO5, FOLR1, FOS, FOSB, GHR, GKN1, GLUL, GPER1, GPRC5C, GPX3, GSTA1, GSTA4, HADH, HBA1, HBA2, HBB, HDC, HIF1A, HOMER2, HPGD, IGFBP2, JCHAIN, JUN, KCNE2, KCNJ15, KCNJ16, KLF4, KLK11, LEPR, LIPF, LRRC17, MAOA, MICALL1, MT1F, MT1G, MT1H, MT1M, MT1X, MT2A, MUC5AC, MUC6, MYOC, MYRF, NCAM1, NEDD4L, NIBAN1, NUCB2, P2RY14, PBLD, PCDH9, PDGFD, PDIA2, PGC, PIK3C2G, POU2AF1, PRKACB, PSCA, PTGER3, PTPRZ1, PXMP2, RAP1GAP, RAP1GAP2, RCAN2, REG1A, REG3A, RNASE1, SCUBE2, SH3GL2, SLC16A7, SLC25A4, SLC28A2, SORBS2, SOSTDC1, SST, SULT1C2, TCEAL2, TCN1, TENT5A, TFF1, TFF2, TMEM100, TMPRSS2, TMT1A, UBL3, UGT2B15, VEGFD, XK, XYLT2, ZBTB16
Column: mmc1.xlsx-Down-regulated-Gene_symbol
Caption: Supplementary Table S1

Paper: PMC7753234
